Paper: PMC7356024
Gene lists read by software from the paper's tables and supplementary files (Rummagene). Names were converted to human gene symbols, whatever the organism studied; row order is not kept.

Column: molecules-25-02866.nxml--Target
Caption: (Table 1). Likewise, numerous non-viral vectors are undergoing clinical trials for nucleic acid therapy (**Table 2**)  Non-viral vectors currently in clinical trialsOX40LS-proteinOTCprM and EPentamer and T cell antigenMYCHSP47PLK1CEBPATGF-β1 and Cox-2KRASPKN3HBV antigenKSP and VEGFPCSK9Bcl-2RRM2GOGrb-2
Genes (10): BCL2, CEBPA, KRAS, MYC, OTC, PCSK9, PKN3, PLK1, RRM2, SERPINH1
